Paper: PMC12012975
Gene lists read by software from the paper's tables and supplementary files (Rummagene). Names were converted to human gene symbols, whatever the organism studied; row order is not kept.

Column: 41065_2025_Article_434.nxml-Table_2-Hub_gene_name; 41065_2025_Article_434.nxml-Table_3-Unnamed_0
Genes (9): ESR1 SRC EP300 JUN AKT1 HSP90AB1 HSP90AA1 EGFR TP53
